Paper: PMC6607402
Gene lists read by software from the paper's tables and supplementary files (Rummagene). Names were converted to human gene symbols, whatever the organism studied; row order is not kept.

Column: ol-18-02-1723.nxml--Gene
Caption: hub genes. The results indicated that among the 101 nodes, 17 central node genes (**Table III**)  Top 17 hub genes with the highest degrees of connectivityPIK3R1FOSFYNTHBS1NR3C1SPTAN1APOEHSPA1AHSP90AB1ANXA1TAC1SGK1STUB1SPP1MMP1ITGAVCALR
Genes (17): SPTAN1 ANXA1 THBS1 FOS NR3C1 SGK1 HSPA1A PIK3R1 STUB1 HSP90AB1 FYN TAC1 CALR APOE SPP1 MMP1 ITGAV
